Source: Rummagene, which extracts columns of genes from supplementary tables. Genes are given as human symbols even where the study used another organism, and not in the table's order.

Genes (10): ATP5PF, F10, F11, F12, F2, F3, F5, F7, F8, F9
Column: ISRN.PHARMACEUTICS2013-674507.nxml--Contents; ISRN.PHARMACEUTICS2013-674507.nxml--Evaluation_parameters
Caption: for optimization of different binders in FDTs by direct compression method are shown in **Table 6**  Evaluation parameters for the optimization of polyvinylpyrrolidone (PVP K-30) or microcrystalline cellulose as binder with optimized concentration of sodium starch glycolateFormula no.F1F2F3F4F5F6F7F8F9F10F11F12F13F14

Paper: PMC3727126
